Paper: PMC4736146
Source: Rummagene, which extracts columns of genes from supplementary tables. Genes are given as human symbols even where the study used another organism, and not in the table's order.

Column: 13287_2016_278_MOESM1_ESM.docx-0-Gene
Genes (24): CENPF, CTNNB1, CDK6, NEK2, CDCA8, BCL2, CCNA2, GAPDH, POU5F1, FZD4, AXIN1, LRP6, FZD6, NEFL, CDK1, E2F2, FZD2, INA, CCL5, KLF4, SMURF2, BCL2L11, CCND1, CCNB2
